Paper: PMC9287322 (part 2 of 5)
Source: Rummagene, which extracts columns of genes from supplementary tables. Genes are given as human symbols even where the study used another organism, and not in the table's order.

Column: 41467_2022_31810_MOESM11_ESM.xlsx-Supplementary_Dataset_9_-_Micro-Gene
Caption: were able identify an average of 601 membrane-associated proteins (Fig. 6D, E, Supplementary Data **9**)  Dataset 9
Genes (1238): CPNE3, LYN, RDX, MELTF, ACSL5, MCL1, TM9SF4, ENTPD4, ATP6AP1, ABCB7, NCR3LG1, VIM, RRAS2, CDC50A, KCNAB2, SLC26A2, MT-ND4, TMEM154, MFGE8, MPC2, TOMM70, VKORC1, YME1L1, DBNL, LPCAT4, SLC35F2, ACVR2A, AP2B1, SH3BP1, MGAT2, ATP6V0A2, SFXN3, SLC29A2, PIEZO1, OSBPL3, SLC4A7, ENO2, ITGB1BP1, UNC93B1, SLCO3A1, GOLM1, NOTCH2, HLA-DRB4, CAV1, SLTM, ATP13A1, EWSR1, HAX1, SEC62, NDUFB1, MTFP1, ITPR3, SLC16A10, WFS1, ADAM15, RNF122, PRNP, SUSD3, RAB22A, ST3GAL1, SELENOI, LEMD3, NDUFB3, QSOX2, STIM1, INTS5, NDC1, IL17RA, BTK, DNAJC1, SLC9B2, ITGB5, TTC17, SLC25A40, HLA-F, GRIN2D, LAMTOR1, LRRC8D, B4GAT1, TMX2, WDR11, LMAN2, CLDN12, CAMK2D, FBXO45, PPP3CA, TMEM33, SLC52A2, SEC11C, NOB1, TM7SF3, ITPR2, LBR, PIP4K2B, YPEL5, RCC2, ECE1, MYORG, SYNGR2, ATXN2L, ADAMTS9, FAM120A, ROCK2, PEX11B, TRIM59, NECTIN3, MTCH2, JAG1, TTC7A, BSCL2, MGAT1, ITGA6, LRBA, SPNS1, CD74, B3GAT3, PARL, SSR1, PPM1L, TLN1, ERBB3, PICALM, HCLS1, RHEB, MAVS, TGOLN2, GNAI3, DDOST, DAD1, TBC1D9B, HSPA8, TNFSF9, ITGB7, PTDSS2, SMAGP, RAB29, TCAF2, ATP2B1, RAB35, P2RY10, ATAD1, CYBA, P2RY8, PEX3, STK17B, SLC7A11, ESYT1, DERL2, LSR, EMC10, TOR1AIP2, SLC25A30, AP2M1, ATP11B, SFXN2, SACM1L, AGPAT3, RELL1, VDAC2, AAK1, TBCD, ENO1, SLC27A4, MGST3, NEO1, ARL6IP5, OSTC, RASA3, EMC4, VDAC1, SLC9A9, PECAM1, SLC35A1, AP2S1, GLMP, LPCAT1, UGT8, FMNL1, IL6ST, GLG1, SYPL1, EFNB1, ERLIN2, HLA-DRB3, CLPTM1L, ALG8, BAX, ITGA5, ATP11A, SLC25A44, LSP1, GPRC5D, LDLR, CYBC1, DHCR7, ALG1, DDX3Y, ALOX5AP, PLSCR3, CLGN, OPA1, SLC15A4, SEL1L, ANO5, CDK5, ELOVL5, ACSL3, CYC1, EMC7, KARS1, SFT2D2, MAN2A2, SLC12A9, ORMDL2, MAN1A1, PHKB, TMEM161A, SLC38A7, HERPUD1, NRP2, PRKD2, B4GALT3, MFSD11, B4GALT1, NEMP1, LANCL1, BCL2L13, UBAC2, NDUFC2, PXDN, CLCN7, SLCO5A1, SLC25A11, SLC25A1, HYAL2, MT-ND3, DDR2, PJA2, VAPA, ARF6, TMEM201, SLC38A10, RYK, RRBP1, DOLK, SLC25A46, PHB2, DIAPH1, CTSB, HSP90AA1, FAM234A, CISD1, SH2D3C, DCXR, YIPF5, SLC44A1, MT-CO3, SLC39A14, ALDH3A2, TMEM63A, PIGN, SNX18, TIMM17B, USP19, CERS5, TEX10, ST6GAL1, IFNLR1, SLC16A3, SLC16A7, STX18, RAB30, AHCYL2, TIMM50, TLR7, SEPTIN2, RPN1, HSD17B12, CERS6, ERGIC3, BTN2A1, PI4KA, CD70, LMBRD2, FKBP11, SLC39A11, DNAJA1, TOMM22, HLA-DRB5, SLC25A25, PLPP1, ATP8B2, ATP6V0A1, SCD, NKTR, YIF1A, SLC35F6, CPNE1, ROCK1, UTRN, IFNGR1, MLKL, PTDSS1, ATP7A, SLC35E1, SLC26A11, SLC4A2, HYCC1, NECTIN2, EMB, ITGB2, MACO1, SLCO4A1, HLA-DPB1, KCNA3, SEC11A, SPTLC2, SLC25A26, INPP4A, BTN3A2, MUC1, KIAA2013, DPAGT1, PIK3CG, TMEM131, PHIP, AUP1, MYADM, TRAM2, RFTN1, JAM3, PGAM5, SELENOK, ATP11C, COMT, SGPL1, DCC, PARK7, CCDC51, EZR, TMX3, SLC25A15, RHOT2, TMEM67, COMTD1, TMED1, MSN, ADD1, TMEM126A, GXYLT1, ANKH, CLN6, IGSF8, AVL9, MICA, INSR, LCP1, ZDHHC13, ATP1B3, TRAM1, ABCD1, SLC6A9, EMC6, NDUFB6, TAP2, ABHD12, ATP5MK, LIPE, CYB561D2, COX15, STK10, GPR180, TIMM21, BLTP1, CPD, TNFRSF8, SLC39A3, SLC25A4, ICAM5, CAPNS1, CDKAL1, CDC42, SLC43A3, MT-ND1, FNDC3A, ERAP2, GPC1, NUMA1, BTN2A2, PODXL, SYVN1, PIP5K1A, SFXN4, RUSF1, DSG1, SLC19A2, ANO9, TIMM23, DOLPP1, RETREG3, APBB1IP, PLP2, SLC9A1, SLC41A3, LY9, LAMP1, PLD3, ITGB6, NDUFA13, NDFIP1, NPTN, FCER2, FASN, STX7, RIC8A, AGPAT2, MPV17, KIRREL3, TNFRSF11A, SLC1A5, FADS3, FOXRED1, DNAJC5, ITGA3, COQ8B, TXNDC11, LRFN4, CX3CL1, PSD4, DSP, HIGD1A, MAN1A2, TMEM117, NRCAM, EFHD2, ITGB1, NSDHL, ATP2A3, FAM171B, PIGT, MARK3, SV2A, COPB1, TECR, CLPTM1, EMP3, ATP5F1A, SIGLEC6, SGPP1, SLC45A4, RAB11A, CYBB, MCUB, SLC25A17, TMEM259, GPR107, SLC39A7, SLC39A10, SQLE, BCL2, SLC67A1, CD58, NCKAP1, PTPN1, CLIC1, SUN2, TMEM214, CARMIL1, ATG9A, ADAM22, CXADR, ATP1B1, GOLPH3, ILK, MFN1, P2RX7, VPS35L, SLC25A20, CLCN5, ITCH, SPPL2B, HFE, HLA-DRA, PTPRJ, SURF4, ITM2B, ITGAL, AKAP7, EFNA3, SCRIB, NECTIN1, G6PC3, C2CD5, CLEC2D, CNNM4, ASPH, TMEM63C, ZDHHC5, CD47, TMEM138, TMEM237, KDELR1, NUP210, RAB39B, DCBLD1, SLC25A42, TMED4, PSEN1, EFR3B, C16orf54, MT-ND2, NCEH1, TRPM7, ERLIN1, MGAT3, PGRMC2, CHST12, GDPD5, WASF2, CEPT1, SLC25A51, GALNT2, HLA-E, PANX1, LRP1, CYB5B, SCD5, DHRS7B, SLC25A16, SLC25A22, CD82, SLC38A5, SLC7A5, NT5E, TMED3, APMAP, LMBRD1, MLEC, LRRC8C, CAP1, TMEM11, RIPOR2, CRTAP, SLAMF7, CORO1C, EPHB2, SLC25A10, CLCC1, SLC25A3, SLC16A1, ADORA2A, SLC22A23, PHB1, RHOT1, TMEM147, POMT1, SLC5A6, ADGRE5, NPC1, PLAUR, CD81, HECTD4, RER1, DNAJA2, ACSL1, TMED10, RAB5C, TSPO, FAS, EBP, SLC9A7, TNFRSF18, PTPRA, LMF2, B4GALT7, CCR10, GGH, TMEM126B, CD59, SEC61A1, PRKACA, SLC25A35, FOCAD, SLC20A2, DOCK8, SLC39A8, TMEM43, SCAMP1, APH1A, GALNT7, ACP2, SLC43A1, IGFLR1, SLC25A36, ELFN1, EVI2B, ALG10B, IQGAP1, IL27RA, SLC67A2, CD63, COX7C, SMPD3, RNF170, UQCR11, DNAJA3, SH2B2, PLPP6, SEC61B, DNAJC16, RMDN3, NCAM1, GOT2, YIF1B, SLC7A6, SNTB1, NOTCH1, ALG3, OXA1L, PGRMC1, EHD1, CD37, IFITM2, DHCR24, PTPRS, MAEA, ERBIN, CLN3, MACF1, MSMO1, MAN2A1, DPM3, B3GNT2, LIMS1, SLC35B1, LIME1, YES1, LRRC8A, PRKACB, ICAM2, SEZ6L2, CLDND1, EIF2AK3, IGF1R, FADS1, NAE1, HS2ST1, PRKCB, ATP2B4, ANO6, SCAMP3, CFL1, RMP64, MOGS, ARMCX3, ORAI1, PHKA2, SCARB2, SLC31A1, MMGT1, CYP51A1, ERN1, SCARB1, ST14, HLA-DQA1, SLC37A4, ENTPD1, EFTUD2, TESC, ABCB6, MARCHF5, TMEM41A, IL10RB, PRAF2, TNFRSF10D, FRMD6, CHSY1, GNA13, TSPAN33, FMR1, PTPN2, TMC8, INTS2, GPAA1, MGAT4B, ATP9B, GYPC, TMED5, AGRN, ATL2, SLC7A1, ACVR1, TGFBR2, CNNM3, NDUFB11, RAB3D, HLA-G, DGKE, MFSD6, MGST1, ARHGAP17, ADIPOR1, CDH17, MYO1G, BCAP31, ACSL4, SLC30A1, PEMT, S1PR2, HLA-B, MAPKAP1, NDUFA1, CD99L2, ALG6, GLT8D1, TRAF3IP3, SPTLC1, SLC25A52, JKAMP, LCLAT1, LMTK2, MFAP1, RAB8A, ANKRD27, CACNG8, JAGN1, SLC12A2, TGFBR1, SPN, RAB5B, MT-ATP8, ERGIC1, SLC30A5, EI24, SLC43A2, YIPF3, CACNG6, CHPF, DGAT1, S1PR4, NOMO2, GNG7, UBE2D2, HSD17B7, CHAF1B, CLASP2, HLA-C, ABCD2, INPP5D, RHBDF2, PIK3C2A, LEPROT, TM7SF2, EDEM1, DERL1, USE1, ST3GAL5, SLC1A3, COX11, TMEM68, ADAM9, LAX1, SERINC3, PNPLA6, TMEM101, IMMT, RAB27A, IKBIP, FNDC3B, SYNE3, NEU1, CLASP1, SYNGR3, SYMPK, PLXNB2, ARHGAP45, SLC6A6, RRP12, AQP3, ICMT, MPZL1, HM13, CD28, UNC45A, TMEM263, ENPP4, TFRC, KRTCAP2, GPR15, RASA4B, GALNT3, NRAS, DPY19L1, LPXN, P4HB, LETM1, CLEC2B, FDFT1, SLC39A6, LILRB4, FCGRT, LMAN1, IRAG2, F11R, CIP2A, MIA3, SUMO1, TMED9, TNFRSF1B, PDCD10, CD48, ACVR1B, CD44, ESYT2, RAB9B, GALNT10, EHD3, FIS1, RPN2, SRPRB, SIT1, SPCS3, IL2RG, BPNT2, MGRN1, BMPR1A, SCAMP4, SLC30A7, SELPLG, MAGED1, PRKCD, MT-ND6, S100A6, CHRM3, GALNT6, LRIG1, MT-ND5, EMC3, MFSD8, INTS1, YIPF4, PKN1, ABCC1, DAGLB, ORMDL3, MBOAT7, TMEM115, SLC5A3, STT3B, TEC, NCSTN, BTN3A3, ATP6AP2, NOC4L, TSPAN4, SLC25A32, SSR3, SLC2A5, CCDC47, RHBDD2, ATP2A2, SPCS2, CADM1, SLC25A13, CDIPT, SLC33A1, CDS2, MT-ATP6, GNAI2, CRB3, MYCBP2, PACC1, MCU, LRRC8B, HACL2, KDELR2, RHBDD3, TMEM205, NDUFB4, NCKAP1L, KRIT1, CEACAM1, GNAS, TMPO, SLC9A6, RAB18, LILRA1, SSTR3, ITGAV, HLA-A, AGPAT5, C1QBP, ATP13A3, ALG11, EPB41L2, PLXNB1, KIDINS220, CNTNAP1, SLC12A7, USP14, ENSA, LILRB1, ELOVL1, ERAP1, RAF1, ERGIC2, HACD3, MFSD1, RTN4, ATP5MF, MYO1C, ABCC4, MT-CO1, B3GALT6, LRP8, PTPRC, TOR1AIP1, AFG3L2, MPDU1, LOXL4, CPT1A, PTK2B, CLIC4, DLG1, CUX1, ATL3, STOML2, ICAM1, CANX, MARK2, SEC22B, PRSS21, PIGK, EFR3A, GPC6, TMEM41B, LNPEP, SLC23A2, NDRG1, YEATS4, PREB, TAPT1, LGALS1, IL1RAP, TMEM97, GSK3B, ATRN, NCLN, PEX16, TTYH2, TMEM200A, TNFRSF10A, C1orf159, HLA-DRB1, STX4, CNNM2, PLXNA1, SLC4A11, SLC12A4, NFXL1, GOLT1B, NDUFB8, SLC35B2, STOM, SNAP23, MCUR1, TIMMDC1, CDON, ADI1, CEMIP2, ALG9, MT-CO2, SLC38A2, TMEM165, CNP, SLC25A23, P2RX4, RAC3, SLC25A19, SEMA4B, RTN4RL2, FAM174A, TRPV2, CAPN2, TAPBP, TMEM245, DEF6, SIRPA, KCNA1, PLXNC1, RDH11, TYRO3, ADAM10, GPHRA, TMEM120B, MCAM, PARVB, UBE2J1, STT3A, L1CAM, DERL3, SERINC1, AMFR, GOLIM4, LAMP2, SLC75A1, MANEA, TM9SF2, CXCR4, SCAMP2, PDXP, FKBP8, COX6C, RANBP9, FAM234B, SMPDL3B, MFN2, NNT, TMEM167A, IL6R, C1GALT1C1, ALCAM, EMD, IFNAR2, NAPA, ARHGEF2, PRKAR2A, ATP1A3, HSP90AB1, TMED2, SLC1A4, ATP1A1, MIPEP, TMC6, SLC12A6, ALG5, ATAD3A, TM9SF3, LANCL2, MTDH, CYB5R1, ABCB8, SLC25A5, VDAC3, TMED7, UBR3, MET, HVCN1, STING1, PIGU, ZMPSTE24, FAM8A1, GPAT4, KLRG2, TSPAN3, MTCH1, TMEM209, CD53, MYO6, HMGCR, UBR4, AP2A1, MAGT1, CASK, IFNAR1, BSG, TM9SF1, TOMM7, FAR1, COX7B, IGF2R, ICAM3, SLC2A14, ABCA7, MFF, RFT1, KTN1, LRRC59, SLC7A7, SLC25A6, EVI2A, LTAP1, SUN1, SLC35C1, TMCO1, BTN3A1, CD46, ABHD16A, S1PR1, RAB5A, TPCN1, PRRT3, TMX4, SLC19A1, ABCC5, KCNQ5, VKORC1L1, MTX1, MAN1B1, SDHC, GDAP1, RHOG, HACD2, SLC2A1, SLC26A6, SPG7, TNFRSF10B, MFAP3L, RTN1, PIGS, FLOT2, S100A9, PLSCR1, SORT1, SMPD4, ADCY3, SLC25A12, RPSA, CD109, PPP2R1A, PDCD6, ITFG1, PALS2, LRFN1, SLC11A2, CAPN1, TSPAN14, TAP1, P2RX1, UNC13B, CARMIL2, SPCS1, FAM171A1, RTN2, SDF4, TMEM258, SEMA4A, SWAP70, SFXN1, M6PR, BRI3BP, BST2, ADAM17, NOMO1, ADGRA2, SOAT1, SSR4, TMEM184C, ERMP1, ROBO1, EHD4, CSK, STS, SLC3A2, ARL6IP1, ARAP1, ITGA4, PRKAR1A, RACK1, STEAP3, GOLM2, SYT2, SDCBP, SNTB2, PIGO, EMC1, MME, CEND1, NDUFB5, CD4, HLA-DPA1, TMEM132A, GOLGB1, ANXA1, RAP1A, CERS2, LIN7C, CNTN5, GALNT1, UBIAD1, CD38, LPCAT3, HLA-DQB1, DAG1, ADA, KDELR3, STXBP3, CNIH4, SLC35A2, FLVCR1, SEC63, CD99, CD151, POM121, RALB, OGT, CISD2, AGPAT1, BMPR2, SLC38A1, PDIA6, MPHOSPH6, NHERF1, FAM162A, LAIR1, GNG5, CBARP, IL12RB1, LY75, ADD3, CYP20A1, ITPR1, ENPP1, PLEKHA2, BCS1L, ABCD3, GAPVD1, TMEM120A, TNFRSF17, SLC20A1, VMP1, RNF5, TMEM94, ATP2C1, MFNG, ATP1A2, FLOT1, TMX1, ABCB1, LYPLA1, ALG2, CDK17, ADCY7, SDC1, ATP8A1, SLC29A1, TMEM70, ATP6V0D1

Column: 41467_2022_31810_MOESM9_ESM.xlsx-Supplementary_Dataset_7-Gene
Caption: cell lines (y-axis). Pearson R reported. Source data available in Supplementary Data 1 and **7**  Dataset 7
Genes (857): SPCS1, SGPL1, MAGT1, SLC20A1, TGFB1, MPC1, MTCH2, SCAMP2, CD36, BTN3A1, NPC1, RHOA, CD53, OSTC, PIGS, SLC25A40, TM7SF2, GLT8D1, MGST1, TM7SF3, ST3GAL1, PIGO, TMED2, ATP2A2, PON2, NDUFB8, SELENOI, LANCL2, DNAJA1, SLC75A1, UGT8, IL27RA, SRC, BTN3A3, FLOT2, TMEM165, FLOT1, NLGN4Y, MIA3, MANEA, NPTN, ACSL1, TMEM256, LBR, ITGB1, DPY19L1, PIGU, CDS2, EMC4, ITGB7, ABCC5, SUN1, LPCAT1, PLD3, SPG7, RRP12, CCR10, TOMM70, LAMC1, EVI2A, ERGIC3, LAG3, WFS1, CISD2, TMEM132E, CYBC1, ADAM22, TSPAN7, SYVN1, ATP1B1, IKBIP, HM13, PLPP1, CSK, CLCN4, PLP2, ATP6AP1, GRK6, ENPP4, RAB5B, TMEM192, SH2B2, TMEM154, GOSR2, SLC3A2, SEC61B, CD109, NDUFA13, PRKCD, SLC12A9, GGT7, RAP1A, TNFRSF10B, SLC7A6, SLC25A24, ENTPD4, LANCL1, LY75, PDCD6, PRNP, NCAM1, LEMD3, ICAM2, SLC9A1, PRKD2, RNF149, SEC61A1, UBE2J1, ERLIN2, SDF4, SLC25A11, TRPV2, DGAT1, IMMT, NDUFB5, CADM1, NOTCH2, ATXN2L, NUP210, FKBP11, ODR4, MGAT1, CD74, TM9SF4, ADGRL3, ZDHHC21, SLITRK6, COL6A3, TNFRSF13B, DBNL, PLXNA1, INSR, NOMO3, CHPF2, SLC25A35, ABCC1, LY96, TMEM63A, SLAMF6, TMEM132A, GALNT3, TMEM11, SLC25A15, P2RY10, ATP6V0A1, ALG6, DLG1, UNC93B1, SLC38A2, ATP13A1, SCARB2, BTD, ITM2C, FAS, QSOX1, NAPA, LRRC8D, VDAC3, TXNDC15, RAP1B, TMX3, PALS2, CD47, TMEM147, SLC47A1, IGF2R, SLC29A1, MGAT3, ABCD3, SLC16A1, EMD, MAN2A1, PRAF2, P4HB, P2RX4, SLAMF7, CMTM6, HIGD1A, LAMP5, TMED1, SSTR3, MT-ND3, SLC7A1, CD46, ALCAM, NCEH1, DHRS7B, MPC2, GNPTAB, HLA-DQB1, DERL3, CLPTM1, CANX, SPTBN1, GPR107, PGAM5, ABCB6, SLC1A5, LPCAT3, DHCR7, CD28, LAX1, BTN2A1, CD164, DIPK1A, BLTP1, FAM20B, EHD4, SURF1, TMX2, SPCS2, MCAM, TMEM33, PTDSS2, ATP1A1, EMC1, MPZL1, PIEZO1, RDH11, CHST11, DEF6, ATP2C1, ICAM5, TMEM126A, SPTLC2, AIG1, LDLR, KTN1, SFXN1, GOLGA5, ST6GALNAC4, CCDC80, SPCS3, LGALS1, SEC61G, CD48, NT5E, PGRMC2, SLC22A9, ADAM9, NOMO1, SLC30A7, ADGRG5, MTX1, HCLS1, TMED9, MLEC, CCR1, HLA-G, SSR4, PTPRA, RMDN3, FNDC3B, ITGB3, AP2M1, PECAM1, ALG2, CXCR4, SLC39A10, RAB8A, MAN1C1, ITGA8, BST2, SLC25A26, SEL1L, LIME1, ST3GAL6, ABHD16A, ATP5MK, IGFLR1, KIDINS220, ATP6V0D1, INTS5, WNT5A, KIAA2013, TGOLN2, NCLN, CYB561D2, SRGAP2, CNNM3, CLASP2, ATP13A3, VTN, TMED3, LRRC59, SCARB1, IL17RA, CLPTM1L, IGF1R, CD40, TMED5, DES, CAPNS1, MAN1B1, LY9, ITGA4, TMC8, M6PR, CLIC1, GOLGB1, UBR4, SLC44A1, GPR108, FER1L5, ATP2B4, ACSL3, CD14, DERL2, RAB2B, GOLM2, CD58, CD38, HLA-B, SLC25A20, KDELR2, RAB11A, ITGB2, HIGD2A, B4GAT1, ABCB8, CD63, PVR, EHD1, LMAN2, RECK, ALG9, TSPAN3, SLC25A13, PLD4, SLC46A1, CD59, EVI2B, COX6C, MTARC1, STEAP2, EFEMP1, SLC4A2, LETM1, AGPAT5, THY1, ANO6, RAB1B, SLC6A9, TMEM205, DOLPP1, C2CD2L, GALNT2, DOLK, LMBRD2, TMEM41B, SUN2, TMEM214, EWSR1, B4GALT3, GPHRA, MFGE8, MGRN1, ALG11, TMEM106B, SLC2A5, ARL6IP5, CRTAP, TLN1, LILRB4, SLC1A3, RAB9A, ESYT2, RPN1, SACM1L, ALG5, TMCO1, BAK1, TMTC3, RAB5C, SURF4, TMEM258, ABHD12, COX11, HSD17B7, CD1D, HFE, SLC25A1, NSDHL, ESYT1, TCTN3, RAB3D, FMNL1, ERAP2, ABCC4, TAPBP, MT-ND4, TM9SF3, SLC2A1, MGST3, CHRM3, SFXN2, ARHGEF2, MUC13, ITGA2B, SLC5A6, SLC39A7, STOM, ITGAM, CAPN1, ATRN, ATP7A, CEPT1, LNPEP, C1GALT1C1, STEAP3, ZDHHC5, MGAT2, CYBB, GOLIM4, CD55, SDHC, MAVS, BCAP31, PTPRJ, SLC30A9, LIN7C, SEMA7A, MPV17, PTPRC, GLIPR1, ORMDL2, TM9SF1, TMEM126B, SFXN4, SPN, NCSTN, ADAM17, TSPO, SLC25A42, ABCA13, TMED7, ATP8B2, SSR3, TM9SF2, TMEM209, LRRC8C, SLC35D1, ATP9B, NHERF1, ERMP1, IFNAR2, TMEM167A, SMPDL3B, TOR1AIP1, PGRMC1, ALG12, SSR1, MYO6, SPPL2A, CYBA, STX7, C1GALT1, CISD1, P2RX1, ZFPL1, SIT1, TMEM245, CORO1C, HSPG2, TMEM87A, BSG, FICD, TMEM43, DERL1, TIMM23B, GPAA1, CPNE1, SLC35E1, TSPAN14, RAB5A, GLG1, MAN1A1, HACD3, FN1, MMGT1, MFN1, TMEM94, RHOT1, DPEP1, SFXN3, MIMS1, VAPA, LAMP1, RUSF1, IL2RG, CNNM2, EPHX1, SLC17A9, PLSCR1, GNA13, LMF2, SLC17A5, ERGIC1, SNAP23, F2RL3, VPS28, AP2A2, ATL3, SLC25A46, BTLA, SLC25A22, RNF170, STIM1, PTPRG, GP1BA, ATP2B1, DPM3, HLA-E, YIF1A, ATP5MF, CYC1, PLXNB2, TBXAS1, OPA1, PLXNC1, CHPF, DNAJC1, ZDHHC4, KCNA3, GNG7, PIGT, MT-ND5, TPST2, SELPLG, ICAM1, CKAP4, ROMO1, GOLPH3, RPN2, CYB5R1, CLCC1, CUX1, CFL1, LSAMP, PREB, SLC5A3, PTP4A3, GGT1, ATP2A3, ADAM10, VDAC2, C5AR1, C16orf54, SLC31A1, ATP11B, CCDC51, CRELD1, ATP8B4, ATP6V0A2, CNP, UQCRFS1, FAM120A, USP14, KDELR1, FUT8, LRRC8A, HSD17B12, CPD, KDELR3, TSPAN13, SDC1, GLMP, MPO, RAB3A, SLC38A10, ABCB11, APMAP, ST6GAL1, CD99L2, KIAA0319L, TEX10, PRKAR1A, AP2B1, CERS2, TCIRG1, ECE1, CCDC47, CAPN2, ENO1, COX7C, POM121, SEC11A, CANT1, VAMP2, SDHD, RRBP1, STT3A, CAMK2D, SLC1A4, RPSA, ALDH3A2, RER1, SLC16A3, YPEL5, EMC3, RAB27A, LYN, TRAF3IP3, TAP2, SEC63, SLC33A1, HS2ST1, ERGIC2, CAP1, B3GNT2, CPNE3, ITPR3, B4GALT7, HLA-DRB5, P2RX7, EFTUD2, VDAC1, STS, MCC, IGSF8, MTDH, ATP1B3, VKORC1, BTN3A2, FIS1, CDC50A, SCAMP3, CLDND1, MMP9, CD320, NDUFB4, TMEM62, PTGES2, PNPLA6, SLC25A5, MBTPS2, GNAI3, B4GALT1, ABCA7, SLC43A1, TMEM14C, CDK5, ITCH, RFT1, CHST2, GOSR1, PIGG, EMC6, FCRL2, SEC11C, DST, TMEM87B, EMC7, SLC7A5, FAM174A, STT3B, AP2A1, SPTLC1, HSP90AA1, ORAI1, SYT2, MOGS, UXS1, SLC11A2, CD69, GPR180, LILRB2, KRTCAP2, FASN, HACL2, MT-ATP6, F11R, ATAD3A, MFSD8, SLC25A10, CD7, MFN2, TMEM120A, SEMA4D, SLC39A14, GPRC5C, ATP11C, SLC2A14, SLC25A12, ACP2, ITGAV, FCRLA, TSPAN31, CD44, FAR1, SLC25A3, SNX18, GNG5, SRPRB, TOMM22, SLC25A4, STK10, RHOG, CD79A, GGT5, HSPA8, REEP5, CHSY1, UBIAD1, IQGAP1, SLC38A1, TAP1, GYPC, RAB18, IFITM2, ZMPSTE24, PDIA6, EZR, CNIH4, SLC38A5, TXNDC11, BAX, ABCB7, ENTPD1, FLVCR1, NRAS, SPPL2B, GGH, ATG9A, JTB, DAD1, CNNM4, RAB31, RAC3, CHST12, YIPF3, SLC7A7, EMP3, AJAP1, MT-CO2, CNTNAP1, HLA-DRA, RHOT2, CNTN1, ALG3, EMILIN1, MPDU1, TNFRSF10A, ARMCX3, FAM234A, SLC26A6, ATP10D, FYN, RAB29, MUC1, NNT, FNDC3A, LPCAT4, SLC12A6, NEO1, CD33, PIGW, CDIPT, ACTN1, VMP1, SLC39A8, LAMTOR1, GNAS, GOLT1B, SLC27A4, B3GALT6, SSR2, CPT1A, EMC10, SELENOK, COX20, CCR2, YIPF5, ALG10B, ROCK1, SLC12A4, PRKAR2B, SEMA4A, COL6A1, MBOAT7, LAMP2, PTDSS1, DAG1, TMEM201, NAGPA, ACVR1, HLA-A, GALNT1, TMED4, TIMM21, BPNT2, CLN6, RHBDF2, RTN4, FKBP8, RACK1, CD300A, TOR1AIP2, GALNT7, SLC25A6, ALG1, TMX1, CEMIP2, CDC42, ITGAL, GNAI2, GNG10, TIMM50, SEC22B, ASPH, C2CD5, LMAN1, SLC35B2, RIC8A, PANX1, TMED10, TNFRSF17, TNFRSF14, FXYD5, ITGA6, ADGRE5, MSMO1, AFG3L2, CD86, NDRG1, DPAGT1, EMB, ATP10B, SLC26A2, TRPM5, QSOX2, DNAJA2, ADCY7, SLC30A1, PIGK, NECTIN3, MSN, MAN1A2, ICAM3, LILRB1, TRAM1, PARM1, SLC12A2, GGCX, CYP51A1, MT-ATP8, TMPO, SLAMF1, TPRA1, ERN1, DCXR, TFRC, ATF6, ERAP1, TECR, HLA-C, DDOST

Column: 41467_2022_31810_MOESM9_ESM.xlsx-Supplementary_Dataset_7-Protein
Caption: cell lines (y-axis). Pearson R reported. Source data available in Supplementary Data 1 and **7**  Dataset 7
Genes (856): CDC50A, ACP2, FAM174A, CYC1, CADM1, DPM3, PRNP, HLA-DQB1, SLC25A20, TMED3, CDS2, SSR4, EMD, TPST2, CYP51A1, PGAM5, CNNM2, FASN, SPTLC1, CYBC1, GPRC5C, B4GALT3, QSOX1, MUC13, CYB5R1, LAG3, CD55, ATP5MF, ABCB6, HCLS1, CRELD1, TMEM201, MSN, SPG7, GOLT1B, TNFRSF10A, GRK6, HLA-B, SLC20A1, MMP9, COL6A1, QSOX2, IGF2R, ALG10B, YIPF5, EFTUD2, ADGRL3, MTDH, SRGAP2, SLC25A42, MT-ND3, BCAP31, TMEM214, ENPP4, PIGG, F2RL3, ATG9A, ITGAV, GLIPR1, CAPN2, UNC93B1, MBOAT7, FN1, PTPRG, SYVN1, TMX1, ATRN, DES, ABCC5, SLC11A2, TIMM50, ERGIC3, SLC26A6, CORO1C, CD74, TMCO1, ICAM1, ATP5MK, PRAF2, UBE2J1, IQGAP1, TFRC, ABCA13, ERGIC1, TGFB1, ATP8B2, TMX3, SLC39A10, MT-ATP6, ICAM3, NAPA, HSPG2, SSR2, CD58, RRBP1, CLPTM1, ALG1, EHD4, MGAT1, LMAN2, CDC42, SLC38A5, SLAMF1, GNG10, CISD2, BAX, TSPAN14, CHRM3, CD36, NPC1, GLG1, CYBA, FUT8, SDHD, TLN1, SLC30A1, TMEM126A, TMEM41B, ZMPSTE24, SLC25A3, ALCAM, RECK, MCC, STT3A, TNFRSF14, CD33, DERL2, FER1L5, ATP6V0A1, GLT8D1, CLIC1, NCAM1, LRRC59, ICAM5, CEMIP2, ADGRG5, SLC43A1, DDOST, GNG7, BTN2A1, ITGA4, GGT1, FAM234A, TMEM132E, MAN2A1, TRAM1, ESYT1, PTPRA, GOLGA5, RAB29, IMMT, PLD3, ACTN1, JTB, ITPR3, ATP2A3, FNDC3A, TMED7, PRKCD, SPN, P4HB, FMNL1, SFXN4, ABHD16A, SNX18, SPCS1, PIGK, DLG1, ALG11, AP2M1, UQCRFS1, COX6C, SLC31A1, RUSF1, BAK1, LAMC1, YPEL5, TOR1AIP1, ATP13A3, ADGRE5, ACSL3, SLITRK6, RAB2B, TECR, GNAI3, TMEM126B, IGSF8, RNF170, SLC25A46, COX11, TMEM154, CLCC1, MIMS1, CD7, TM9SF4, BTD, ATP11C, SLC9A1, LRRC8A, RIC8A, VKORC1, LSAMP, RPN2, CAP1, SPCS2, CHST2, LY75, GNG5, CHST11, TMEM258, SPTBN1, MMGT1, MBTPS2, AP2A1, ATF6, SLC7A7, ENO1, PLXNA1, ATP10B, ACVR1, RAB18, TMC8, ATP1B1, ALG12, AP2A2, SLC2A14, PLXNB2, MAN1C1, SDC1, MGST1, CNP, SLC35B2, HLA-G, C1GALT1, SLC25A10, SRC, SLC75A1, FKBP11, LMF2, CD320, NPTN, LAMTOR1, TMEM33, DPAGT1, SEC11C, IFITM2, TMEM63A, ST3GAL6, ERGIC2, CD109, SLC2A5, GALNT2, TIMM21, HSP90AA1, B4GALT1, SLC1A5, LPCAT3, BST2, TMED9, ODR4, C2CD2L, BSG, IL17RA, SLAMF7, CPD, MCAM, TMEM256, SLC17A5, CD47, EMC3, ATP1A1, CHPF2, STEAP2, GNPTAB, GP1BA, ASPH, DHCR7, RFT1, RAB5A, DCXR, TNFRSF13B, SLC46A1, RHOA, DOLK, SLC30A7, STIM1, SLC25A24, SLC25A13, GPAA1, PTDSS1, GOLGB1, DBNL, TAP2, MOGS, EVI2A, MGAT3, VMP1, EVI2B, RHOT1, EMB, CISD1, CAMK2D, TOMM22, ITGB3, NCLN, VDAC1, TM9SF1, KCNA3, RAB9A, PANX1, CD46, FIS1, SLC25A35, CD69, CMTM6, NDUFB5, ITGA8, SLC1A4, SELENOI, ALG5, DNAJA1, SLAMF6, SSR3, FCRLA, SCAMP2, UXS1, MANEA, DIPK1A, B3GNT2, HFE, P2RX7, ATP9B, SUN1, TXNDC11, EPHX1, EMILIN1, FCRL2, MGST3, PTP4A3, SEC63, RPN1, FYN, STT3B, MFN2, ABCB7, ATAD3A, DAG1, PLSCR1, STOM, TAPBP, ERLIN2, WNT5A, DOLPP1, DNAJC1, CCR2, GPHRA, P2RX1, PTPRC, F11R, SEC61B, HSD17B7, IL2RG, SIT1, LAMP1, FLOT2, SEC61A1, TEX10, TMEM205, EHD1, ADCY7, PLXNC1, GPR107, PIGW, LPCAT1, B4GAT1, CNIH4, TBXAS1, GNAS, RAP1A, LPCAT4, MAN1A1, TM7SF3, SLC12A4, SMPDL3B, SPPL2A, SLC39A8, TMED1, AFG3L2, TMED5, GALNT1, EFEMP1, SLC12A6, ITGAM, SH2B2, NECTIN3, GNAI2, SLC38A2, ADAM17, SYT2, TXNDC15, MAN1A2, PON2, MTX1, LANCL1, NEO1, TNFRSF17, TMEM132A, DEF6, RHOT2, SFXN2, VAMP2, TOR1AIP2, CCR10, PGRMC1, ATP6AP1, RHBDF2, ADAM22, EMP3, LETM1, SLC5A3, PDCD6, CHSY1, HLA-A, TSPAN13, CNNM3, NDUFB8, PRKAR1A, TMEM245, MPV17, ITCH, TCTN3, P2RX4, IFNAR2, FAS, NUP210, EMC6, INSR, TMEM147, BTN3A3, NAGPA, SLC39A7, TMEM209, RER1, CD53, SLC35E1, NOMO1, BTN3A1, TOMM70, COX7C, UGT8, TMEM43, CYB561D2, GGT5, EZR, CD300A, SPTLC2, VTN, FKBP8, ITGB1, SEC61G, C16orf54, CLASP2, THY1, TM7SF2, PALS2, ERMP1, ABCC1, RTN4, TRAF3IP3, SLC38A1, LAMP5, FNDC3B, TMED4, FAR1, CD99L2, EMC4, SSR1, SCAMP3, DHRS7B, C2CD5, LNPEP, SLC16A1, KDELR3, ABCD3, RAB8A, SLC25A26, MGRN1, ROCK1, SCARB2, ABCB8, SLC35D1, ATP11B, GPR108, LAMP2, ARL6IP5, UBIAD1, ITGB2, NT5E, SLC29A1, PLP2, LY96, MUC1, ITGAL, HS2ST1, NOMO3, CD48, TCIRG1, SLC12A2, PIGT, ATP2A2, SFXN3, INTS5, GOSR2, LILRB2, USP14, ERN1, ACSL1, SLC7A1, DGAT1, GGT7, VAPA, CYBB, TM9SF3, PIEZO1, MIA3, ALG2, STX7, ZFPL1, TSPAN3, SLC17A9, TMEM11, SLC4A2, SUN2, SEL1L, OPA1, ALG9, TMEM87A, HSPA8, LMAN1, SLC25A15, SLC44A1, LANCL2, MT-CO2, TIMM23B, LY9, RPSA, MPDU1, TMEM62, HLA-C, ITGA6, FLVCR1, DST, CAPNS1, HLA-DRB5, MTARC1, RAB3D, CCR1, TPRA1, LDLR, CPNE1, TMEM167A, TMEM192, MGAT2, ATP7A, ZDHHC5, GNA13, HIGD1A, RAB5B, ICAM2, TGOLN2, SPPL2B, SEMA7A, RAB5C, PNPLA6, SURF1, FLOT1, GOLPH3, SLC38A10, PLPP1, TRPM5, ATP2B1, SEC11A, CHST12, YIF1A, ABCB11, ATP8B4, LBR, RAP1B, LYN, SACM1L, MT-ND5, NDUFA13, CPNE3, ORMDL2, GOSR1, CFL1, ATP6V0A2, CCDC80, POM121, SURF4, ZDHHC21, SLC25A22, MFSD8, PTGES2, SLC25A12, OSTC, YIPF3, CD44, GGH, CD59, ATP13A1, CD14, SLC7A6, B4GALT7, AIG1, CD164, MPC1, SEC22B, NCSTN, DAD1, CNTNAP1, VDAC2, ESYT2, SLC12A9, TMEM14C, AP2B1, CDIPT, BPNT2, MYO6, SLC30A9, LRRC8D, STK10, ST6GAL1, SEMA4D, APMAP, VPS28, HACL2, CLPTM1L, RAB3A, FICD, ARMCX3, CKAP4, ABCC4, IL27RA, COL6A3, STS, ANO6, KDELR2, TMEM165, C5AR1, CD28, CLCN4, SPCS3, EMC7, ENTPD4, PIGO, GALNT3, PREB, COX20, ALG6, TMED2, EWSR1, FAM20B, TAP1, ITGB7, LIME1, NOTCH2, PGRMC2, CD40, CD86, GPR180, RAB31, SLC33A1, GYPC, BTN3A2, SLC47A1, HIGD2A, PVR, SLC25A40, NNT, ALDH3A2, PTDSS2, PIGU, CNNM4, LGALS1, CD1D, RNF149, ORAI1, ADAM10, ST3GAL1, VDAC3, CAPN1, SLC7A5, SLC2A1, RAB11A, MPZL1, ERAP1, NRAS, KIAA2013, LEMD3, SLC27A4, ROMO1, PTPRJ, REEP5, TMPO, ATP10D, TSPAN7, LMBRD2, ABHD12, ATP6V0D1, NDRG1, CDK5, MAN1B1, KDELR1, SCARB1, ST6GALNAC4, LRRC8C, DERL1, ABCA7, LILRB4, C1GALT1C1, MSMO1, MTCH2, TMEM87B, LIN7C, EMC1, ATL3, MFGE8, ARHGEF2, FAM120A, NSDHL, GLMP, TMED10, BLTP1, CEPT1, ECE1, SLC5A6, TM9SF2, NHERF1, NCEH1, M6PR, RAB27A, PDIA6, B3GALT6, KIAA0319L, ATP1B3, BTLA, ITGA2B, TSPO, CD63, IGFLR1, MFN1, SLC39A14, MAGT1, IGF1R, EMC10, SDHC, NDUFB4, ALG3, SLC6A9, TMEM106B, RDH11, HLA-DRA, RAB1B, DNAJA2, SGPL1, ATP2B4, DERL3, WFS1, LILRB1, CLN6, CUX1, RHOG, SLC22A9, SLC25A5, TMX2, SLC3A2, GOLM2, SLC25A1, DPEP1, KTN1, FXYD5, MAVS, CD79A, SLC1A3, MT-ATP8, CXCR4, GOLIM4, GGCX, ERAP2, TMEM94, CCDC51, CANT1, AGPAT5, HACD3, CCDC47, TNFRSF10B, RRP12, DPY19L1, CD38, NLGN4Y, LAX1, SLC16A3, KIDINS220, ITM2C, IKBIP, CERS2, PRKAR2B, GALNT7, PARM1, UBR4, SLC25A4, PIGS, ATXN2L, TMEM120A, CHPF, SLC25A6, SNAP23, MPO, TSPAN31, SLC26A2, SFXN1, CNTN1, MPC2, KRTCAP2, CPT1A, ADAM9, MLEC, RACK1, SDF4, PECAM1, TRPV2, CANX, SELENOK, CRTAP, ENTPD1, CSK, PRKD2, CLDND1, HM13, RMDN3, TMTC3, MT-ND4, HSD17B12, RAC3, ZDHHC4, P2RY10, SLC25A11, SRPRB, STEAP3, SEMA4A, PLD4, SSTR3, AJAP1, HLA-E, ATP2C1

Column: 41467_2022_31810_MOESM14_ESM.xlsx-Fig_6B-C-Fig_6B-C
Genes (541): JTB, FN1, SLC25A15, HEG1, DSC3, MLEC, FARP1, PCDH9, KCNQ5, ATP7A, RAP1B, LRRC4, CD48, EMB, FZD2, CD93, LPAR5, TMX1, SFXN4, CD70, EMP3, STX7, COX6C, EFNB3, SMO, LMAN2, FLOT2, LMBRD1, LPAR2, APH1B, FZD1, TMED9, WFS1, EPHA2, RHOT2, CD63, MFSD6, LAIR1, GPM6B, AGRN, CD151, CD22, MGST3, SACM1L, BST1, SDC2, GRIK4, PIGK, NRP1, KCNN4, RAB8B, CD38, SUN1, PTPRS, ADCY7, SLC37A4, LAMP2, SLC44A3, IGF1R, CD276, UBR4, DHCR7, RMP64, KCNA3, ZMPSTE24, NEMP1, QSOX2, DAD1, ICOSLG, HM13, VAMP3, SIRPA, FADS2, SGPL1, MILR1, TTYH2, MARK2, STT3A, SRC, SLTM, IRAG2, CXCR4, ADCY3, ESAM, NOB1, CPNE1, NTRK1, MGAT1, MAST1, ORAI3, HLA-DRB4, ATP5MK, RRP12, MCAT, SCARF1, GOLM2, ABCB4, PRRT3, SDC1, MRC2, VDAC1, ACSL4, EFR3A, LRP5, S1PR4, TEX10, TMX3, ICAM3, VAPA, CERS6, SIT1, LSAMP, IKBIP, PIGT, STOM, RTN4R, TRAM1, MMP14, STT3B, ROR1, IL2RG, GPC1, TAP1, CD34, CRTAP, EGR4, TMX2, LRFN1, PECAM1, EFNB2, SFXN3, CD99, HACD3, FKRP, TMEM9, ITPR3, MT-CO2, MFN2, ALG6, PGAM5, ADCY9, ITM2C, DDOST, RFTN1, UXS1, NCLN, GPC2, SFXN2, SPCS2, ABCB7, OSTC, FLT3, PLD3, RELL1, NPC1, RPN2, SEC63, CAP1, AJAP1, RAB5C, SLC1A4, NOMO2, PLPP3, F11R, L1CAM, CLDN1, TMC6, ALG1, CBARP, AP2A1, WNT16, CERS2, MAGT1, DERL1, APLP2, SLC25A10, CD58, PTPRG, P2RX7, DERL2, CD79B, MYADM, CNIH4, GOLM1, EPHB4, OPN3, CISD1, RAB9A, TMED3, TECR, SRPRB, ESYT1, INSR, MT-CO1, CD53, TRPM2, MFAP3, STX4, SNTB1, IL3RA, SLC26A3, TIMM21, GPAT4, VAMP8, BLK, GNA13, NDC1, NEGR1, RFT1, GAS1, TMED7, RAC1, CD248, EFNB1, TRPM7, STX17, HYAL2, CD79A, PIGU, PI16, PLS1, ABCD3, PLAUR, SMAP1, RACK1, ERAP1, ANKH, BMPR2, THY1, TMC8, VTI1B, C6orf58, PTGFRN, PLPP6, CKAP4, SDK2, CDIPT, EPHB3, SURF4, RHOA, MPP7, CISD2, PTTG1, LRTM2, DLG1, RRBP1, PTPRO, CD44, ADCY5, RAB1B, LEMD2, MTDH, TRPV2, TSPO, TIMM23, VLDLR, FGFR1, MPC2, ABCC5, GNB1, SYNE3, COX8A, PDCD6, COMT, BPNT2, FIS1, PTPRD, ABCB6, DSG2, ITCH, SLC43A2, GPM6A, RHOG, TOMM20, SELENOI, TTYH3, NPTN, KTN1, CD59, CLIC4, MBOAT7, PLIN2, MAVS, MT-ATP6, MDGA2, SUSD3, MCU, MCAM, SYNE2, SPCS3, CLCN3, TENM4, NPDC1, PRAF2, RER1, ECE1, MFGE8, RECK, SV2A, FLOT1, BCAM, IL7R, CLN3, LRBA, IGSF3, TMED4, TAP2, UBAC2, CNNM3, NRP2, SLC46A1, LRFN2, TMEM63C, NCAM2, ADAM9, MOGS, RGMB, KCNJ2, SORBS3, TSPAN2, SNTB2, FCMR, CD55, HVCN1, RAB18, PANX1, VDAC3, EMD, CLCN7, WDFY4, VDAC2, NCAM1, ESYT2, MYORG, MERTK, ALG8, NEO1, KCNA2, SYPL1, ALG3, NOMO1, MTCH1, ACSL3, ELFN1, ANO6, DDR1, ABCG2, RHEB, CADM2, MT-CO3, LMF2, JAM3, ICAM2, LBR, LY9, CD83, SLC44A2, RAB35, FKBP8, LRIG1, CPT1A, PTPRF, NRG3, PLPP1, VAPB, DSC1, BST2, JAM2, P2RY8, FAT1, SLC30A1, LAMP1, CD81, EHD4, SLC31A2, TFRC, SARAF, RGMA, ABCA1, SFXN1, APMAP, HMCN1, PLCB3, PODXL, PXDN, SMAGP, ERAP2, YIF1B, AP2B1, XKR4, RAB5B, SLC66A2, SLC25A32, CNNM2, CRIM1, PPM1L, EMC3, RPN1, MEGF9, LMAN1, FLRT1, SLC31A1, DCXR, CHST6, RHOT1, EPHA3, ANXA2, CEMIP2, TIMM50, JAG2, CD47, CDC42, LRP1, ABCD1, GRK6, PTPRA, PHIP, TM2D2, MICB, FAS, DVL2, YIPF3, LYN, TENM3, RAB5A, DMD, FOCAD, GRM1, AMFR, MSMO1, DSG1, RAB8A, TMX4, HLA-DPA1, SLC30A7, EFHD2, RTN4, PIGS, MGAT2, TGM1, TAPBP, STK10, ST6GAL1, FADS1, CD72, ASPH, ATRN, ECM1, CLN6, ABCC4, CD9, HCLS1, TOMM22, TRPM4, PLD4, PLP2, GGH, ROBO1, MYO1G, TMED2, CD19, LIN7C, HBEGF, CD320, ACVR1, OPA1, ALCAM, EHD1, RNF5, STIM2, PVR, BTAF1, LY75, LRP6, AP2A2, TENM2, MPZL1, COX7C, RRAS2, P2RY1, TMED1, PTPRJ, LRP8, SCD5, HLA-DPB1, CLIC1, GPAA1, IGF2R, SLC33A1, CMC2, REEP5, PTK7, ABCG1, NFXL1, ENPP1, AP2M1, EMC1, PROCR, PTPRK, OXA1L, CEPT1, SYT1, CADM4, GRIN1, LETM1, SCRIB, QSOX1, MT-ATP8, EMC7, EFNA1, MTCH2, BCAP31, ICAM1, ACE, LAT2, IGSF8, SELL, HGSNAT, DAG1, EVI2B, B3GALT4, SUN2, SPNS1, SLC44A1, LEMD3, NLGN2, ULBP3, XYLT1, INTS5, CMC1, PON2, CNNM4, TMCO1, SPG7, ITM2B, DPM3, ADCY6, LDLR, PREB, CD82, RDH11
